Paper: PMC12270158
Gene lists read by software from the paper's tables and supplementary files (Rummagene). Names were converted to human gene symbols, whatever the organism studied; row order is not kept.

Column: pone.0328207.s002.xlsx-S2-Unnamed_5
Genes (73): RAD21 NPAS2 KCNA6 CLDN9 ADRB2 S1PR5 RBM14 OLIG3 PCDHGA12 TMEM176B CCDC177 PARP8 HERC5 SUZ12 ADRA2A HIGD2B CELF4 SLC3A2 HSPB6 NRARP NKX6-1 PENK PLXNB1 ECHDC3 DPP6 TRPM4 COBL TP53TG3 IGFALS TMTC4 ZIC5 PCDHA11 COL9A3 IMPDH1 NFATC1 IRS2 ATOH7 ZNF492 SIM2 TRIM59 GAL3ST3 SYCP1 TIMM44 LTBP2 GRIN2D SHANK2 BOLA1 PRKD1 PITX2 PCDHGA6 LHCGR RBM43 ITPR1 PNMA8B HTR1B TP53INP1 CLMP UBB MYO1G PFKFB3 MSC PNPLA2 TRIM44 HTRA4 ZFTA HES3 KCNG1 FOXI2 FZD10 HIF3A KIF3A TLX3 DLGAP3
